Paper: PMC10638842
Gene lists read by software from the paper's tables and supplementary files (Rummagene). Names were converted to human gene symbols, whatever the organism studied; row order is not kept.

Column: biol-2022-0687.nxml--Degree
Caption: genes with high connectivity and were screened for Hub genes in colon cancer, see **Table 1**  The three modules with higher connectivity and their included genes in the PPI network constituted by differentially expressed genes6GUCA2AGUCA2BZG16TMIGD1AQP85ADH1AADH1CADH1BAKR1B10UGT2A37MMP1CXCL8CHI3L1
Genes (13): ADH1A, ADH1B, ADH1C, AKR1B10, AQP8, CHI3L1, CXCL8, GUCA2A, GUCA2B, MMP1, TMIGD1, UGT2A3, ZG16
